Paper: PMC5688622
Source: Rummagene, which extracts columns of genes from supplementary tables. Genes are given as human symbols even where the study used another organism, and not in the table's order.

Column: 12883_2017_978_MOESM1_ESM.docx-0-Gene_or_Nearest_Gene; 12883_2017_978_MOESM1_ESM.docx-1-Gene_or_Nearest_Gene; 12883_2017_978_MOESM1_ESM.docx-2-Gene_or_Nearest_Gene; 12883_2017_978_MOESM1_ESM.docx-3-Gene_or_Nearest_Gene; 12883_2017_978_MOESM1_ESM.docx-4-Gene_or_Nearest_Gene; and 1 more
Genes (10): GPNMB, INPP5F, CCDC62, SNCA, BST1, MCCC1, MAPT, HLA-DQB1, STK39, LRRK2
